Paper: PMC7864015
Gene lists read by software from the paper's tables and supplementary files (Rummagene). Names were converted to human gene symbols, whatever the organism studied; row order is not kept.

Column: ijms-22-01011.nxml--Marker
Caption: tissue samples was stained and imaged with an iterative multiplex staining assay summarized in **Table 2**  Multiplex staining ChipcytometryCD25FOXP3CD3CD4CD8CD14CD56CD68CD45CD45ROCD45RADNAHLA-DRCD279CD86CD105CD366
Genes (10): CD14, CD4, CD68, CD86, CD8A, FOXP3, HAVCR2, NCAM1, PDCD1, PTPRC
